Paper: PMC6122787
Gene lists read by software from the paper's tables and supplementary files (Rummagene). Names were converted to human gene symbols, whatever the organism studied; row order is not kept.

Column: pmed.1002647.s014.docx-0-Unnamed_0
Caption: binding sites were associated with membership in modules m6, m13, m109, and m122, respectively (**S6 Table**)  Transcription factor binding sites linked to cognition-associated molecular modules.Columns indicate p-values for association with module membership for each set of transcription factor binding sites as described in the text. **Significant after correcting for multiple comparisons. Transcription factors labeled with “++” were themselves found to have seasonally rhythmic transcript expression in a recent study [8].(DOCX)  Click here for additional data file
Genes (140): ARID3A, ATF1, ATF2, ATF3, BACH1, BATF, BCL3, BCLAF1, BDP1, BHLHE40, BRCA1, BRF2, CBX3, CEBPB, CEBPD, CHD1, CHD2, CREB1, CTBP2, CTCFL, E2F1, E2F4, E2F6, EBF1, ELF1, ELK1, EP300, ESR1, ESRRA, ETS1, EZH2, FOS, FOSL1, FOSL2, FOXA1, FOXA2, FOXM1, FOXP2, GATA1, GATA2, GATA3, GTF2B, GTF2F1, GTF3C2, HDAC1, HDAC2, HDAC6, HDAC8, HMGN3, HNF4A, HNF4G, HSF1, IKZF1, IRF1, IRF4, JUN, JUNB, JUND, KDM5A, KDM5B, MAFF, MAFK, MAZ, MEF2A, MTA3, MXI1, MYBL2, MYC, NANOG, NELFE, NFATC1, NFE2, NFIC, NFYB, NR2C2, NR2F2, NR3C1, NRF1, PAX5, PBX3, PHF8, PML, POLR2A, POLR3A, POLR3G, POU2F2, POU5F1, PPARGC1A, PRDM1, RAD21, RBBP5, RCOR1, RELA, REST, RFX5, RUNX3, RXRA, SETDB1, SIN3A, SIRT6, SIX5, SMARCA4, SMARCB1, SMARCC1, SMC3, SP1, SP2, SP4, SPI1, SREBF1, SRF, STAT1, STAT2, STAT3, STAT5A, SUPT20H, SUZ12, TAF1, TAF7, TAL1, TBL1XR1, TBP, TCF12, TCF3, TCF7L2, TEAD4, TFAP2A, TFAP2C, TRIM28, UBTF, USF1, USF2, YY1, ZBTB33, ZBTB7A, ZEB1, ZNF143, ZNF263, ZNF274, ZZZ3
